Source: Rummagene, which extracts columns of genes from supplementary tables. Genes are given as human symbols even where the study used another organism, and not in the table's order.

Genes (10): ITCH MATR3 AP2A1 HNRNPU ILF3 WWP2 RBM15 DDX23 SRRT HK1
Column: v1.xml-Table_1-Gene

Paper: PMC3901583
